Paper: PMC10511768 (part 1 of 2)
Gene lists read by software from the paper's tables and supplementary files (Rummagene). Names were converted to human gene symbols, whatever the organism studied; row order is not kept.

Column: Table_1.xlsx-Table_S4-Table_S4_Genes_related_to_inflammaging
Caption: Click here for additional data file
Genes (1042): A2ML1 AARS1 ABCA1 ABCA3 ABCA4 ABCB11 ABCB4 ABCC6 ABCF1 ABCG8 ABHD12 ABL1 ACADVL ACAN ACKR1 ACKR3 ACP5 ACSF3 ACTA1 ACTA2 ACTC1 ACTG2 ADA2 ADAMTS10 ADAMTS2 ADAMTS7 ADAMTS9 ADAMTSL1 ADAMTSL2 ADAR ADK ADSL AEBP1 AGER AGO2 AGPAT2 AGT AHR AHSG AICDA AIF1 AIMP1 AIP AIRE AKR1B1 AKT1 AKT2 ALB ALG1 ALK ALMS1 ALOX12B ALOX15B ALPL AMN ANKH ANKRD55 AP3B1 APC APOA1 APOA2 APOB APOC1 APOE APOM APP AQP2 AR ARID1A ARL6 ARSB ARVCF ARX ASAH1 ASXL1 ATF3 ATF4 ATF6 ATG5 ATG7 ATM ATN1 ATP11A ATP6AP2 ATP6V1A ATP7A ATP7B ATP8B1 ATRIP B2M B4GALT1 B9D2 BAG3 BANK1 BAP1 BBS9 BCHE BDNF BGN BLK BLM BLNK BMAL1 BMAL2 BMP2 BMP4 BMP6 BMPR2 BRAF BRCA1 BRCA2 BRD4 BRWD1 BSCL2 BTD BTK BTNL2 BUD23 C1R C2 C2orf69 C3 C4A C4B CACNA1C CADM1 CAMK4 CAPN3 CARD9 CARMIL2 CARS1 CASP10 CASR CASZ1 CAT CAV1 CAVIN1 CBL CBS CCDC39 CCND1 CD19 CD248 CD34 CD3D CD3E CD46 CD47 CD55 CD59 CD79A CD79B CD96 CDC42 CDH1 CDH11 CDH23 CDK2 CDK9 CEBPE CEP290 CERS3 CFB CFH CFHR1 CFHR5 CFI CFTR CHD7 CHEK2 CHKA CHM CHRNA5 CHRNG CHUK CIRBP CLCN4 CLCN7 CLEC10A CLPB CLTCL1 CLU CNP CNR1 CNTNAP1 CNTNAP2 COA8 COCH COG2 COG4 COG6 COL10A1 COL11A1 COL11A2 COL17A1 COL18A1 COL1A1 COL1A2 COL2A1 COL3A1 COL4A1 COL4A3 COL4A4 COL5A1 COL5A2 COL6A2 COL7A1 COMT CORO1A COX10 COX5A COX6B1 COX8A CPA6 CPLANE1 CPT2 CRB1 CREBBP CRYAA CRYAB CSF1R CST3 CSTA CSTB CTC1 CTNNB1 CTSC CTSD CTSK CUBN CYBA CYBB CYLD CYP11B1 CYP19A1 CYP1B1 CYP21A2 CYP2R1 CYP7B1 DAG1 DCLRE1B DCN DDB1 DDB2 DDC DDIT4 DDX39B DDX3X DDX41 DEF6 DKC1 DLAT DLK1 DLL4 DMD DNAH11 DNAH9 DNASE1L3 DNM1L DNMT1 DNMT3A DNMT3B DOCK2 DOCK8 DPYD DPYSL5 DRC4 DSG2 DSP DST DUSP6 DYSF ECE1 EDA EDAR EDN3 EDNRB EFEMP2 EIF2AK2 EIF2AK3 ELAVL1 ELF4 ELN ELP1 ENG ENPP1 EP300 EPCAM EPHB4 EPHX1 EPHX2 EPRS1 ERBB2 ERBB3 ERBB4 ERCC1 ERCC2 ERCC3 ERCC4 ERCC5 ERCC6 ERF ESR1 ETS1 ETS2 EXTL3 EYS EZH2 F12 F13A1 F5 FADD FADS2 FAM13A FANCC FANCI FAS FASLG FBLN5 FBN1 FBXO11 FCAR FCGR3A FCGR3B FCHO1 FCSK FERMT1 FGA FGB FGF10 FGF14 FGFR1 FGFR2 FGFR3 FGG FHL1 FKRP FLG FLII FLNA FLNB FLNC FLT1 FMR1 FN1 FOCAD FOS FOSL2 FOXC1 FOXO3 FOXP1 FOXP2 FRAS1 FREM1 FREM2 FTL FTO FUCA1 FZD4 G6PC1 G6PD GAA GAD1 GALC GALK1 GALNS GATA1 GATA2 GATA4 GATA6 GBA1 GCKR GCLC GDF5 GDNF GFAP GGCX GH1 GHR GJA1 GJB2 GJB6 GLA GLB1 GLI2 GLI3 GLS GLUL GNAO1 GNAQ GNAS GNE GNPTAB GNRH1 GP1BB GPHN GPIHBP1 GPR84 GPX4 GRB10 GRB7 GREM1 GRIA1 GRIA2 GRIN1 GRIP1 GRK6 GRN GSDMB GSTM3 GTF2I GUSB HABP2 HAVCR2 HBA1 HBB HBG2 HDAC3 HDAC4 HDAC6 HFE HGD HK1 HLA-A HLA-B HLA-C HLA-DMA HLA-DPA1 HLA-DPB1 HLA-DQA1 HLA-DQA2 HLA-DQB1 HLA-DRA HLA-DRB1 HLA-G HLCS HMGA2 HMOX1 HNF1A HNF1B HNF4A HNMT HNRNPA2B1 HOXA13 HPGD HPRT1 HPS3 HPS5 HRAS HSD11B1 HSD11B2 HSPA1A HSPA1B HSPA1L HSPD1 HSPG2 HTRA1 HYAL2 HYDIN HYOU1 IARS1 IARS2 ICOS ICOSLG IDUA IFIH1 IFNG IFT140 IFT172 IGF1 IGF1R IGF2 IGFBP2 IGFBP5 IHH IKBKB IKBKG IKZF1 IL11 IL11RA IL12RB1 IL17RD IL21 IL23A IL36RN IL6ST IL7R IMPG2 INS INSR INTU IPO8 IQCB1 IREB2 IRF3 IRF4 IRF5 IRF8 IRS2 ISG20 ITCH ITGA6 ITGB4 ITGB6 ITIH4 ITK ITPR1 JAG1 JAG2 JAGN1 JAK2 JAK3 JAM3 JAZF1 JMJD1C JPH2 JUP KARS1 KCNA2 KCNJ11 KCNJ2 KCNJ5 KCNK3 KCNT1 KDM6A KDR KIT KITLG KL KNG1 KRAS KRT14 KRT5 LAMA3 LAMA4 LAMB3 LAMC2 LARS1 LBR LDHA LEP LEPR LGI1 LGI3 LIFR LIG4 LIMK1 LIPA LIPC LIPT1 LITAF LMBRD1 LMNA LMNB2 LMOD1 LMX1B LOX LPAR1 LPIN1 LRIG2 LRP5 LRP6 LSM11 LST1 LTA LTB LTBP1 LTC4S LYST MAD1L1 MAF MAFB MAG MAGI2 MAGT1 MAP2K1 MAP2K2 MAP3K1 MAP3K11 MAP3K7 MAPK1 MAPKAPK2 MAPRE2 MAPT MBOAT7 MBTPS1 MBTPS2 MC1R MC2R MC3R MC4R MCCC2 MDM2 MECP2 MED12 MEF2A MEF2C MEFV MEN1 MET METTL3 MFHAS1 MGP MICA MICB MID1 MITF MKKS MLH1 MLX MLXIPL MMAA MMAB MMACHC MME MMP13 MMP14 MMP19 MMP2 MMP9 MPL MPLKIP MPV17 MPZ MRE11 MSH2 MSMO1 MST1R MT-ND1 MT-ND5 MTHFR MTOR MUCL3 MUSK MVK MYH11 MYH6 MYH7 MYH9 MYLK MYSM1 NAGLU NBAS NCAM1 NCF1 NCF2 NCOR2 NDP NDUFS4 NEB NEFL NEK10 NEU1 NF1 NFAT5 NFE2L2 NFKB1 NFKB2 NFKBIA NFKBIL1 NHP2 NIPBL NKX2-1 NKX3-1 NLRC4 NLRP3 NLRP7 NOG NOP10 NOS3 NOTCH1 NOTCH3 NOTCH4 NPC1 NPHP1 NPHP3 NPHS1 NPHS2 NPM1 NPPA NPY NR1H4 NR3C1 NR3C2 NR4A2 NR5A2 NRAS NRTN NUP107 NUP85 OAS1 OCLN ODC1 OFD1 OLR1 OPRK1 OPTN ORMDL3 OTC P4HA2 PAFAH1B1 PAK1 PARK7 PARN PAX2 PAX6 PCCB PCNA PDCD1 PDE1C PDE2A PDE3A PDE4B PDE4D PDGFB PDGFRA PDGFRB PDHA1 PDPN PEPD PGC PGR PHB1 PHEX PHGDH PHOX2B PI4KA PIGA PIGY PIK3C2A PIK3CA PIK3CD PIK3CG PIK3R1 PITX2 PKD2 PLA2G6 PLA2R1 PLAA PLCG2 PLD1 PLEC PLG PLIN1 PLP1 PLXND1 PMM2 PMP2 PNP PNPLA2 POLA1 POLD1 POLG POLR1C POMC POMP POU5F1 PPARA PPARG PPARGC1B PPM1D PPP2R5D PRDM1 PRDM16 PRDX1 PREP PRKACA PRKAR1A PRKAR1B PRKCZ PRKD1 PRKN PRNP PROC PROK2 PRPF8 PRPS1 PRRC2A PSEN1 PSMA4 PSMB8 PSMB9 PSPH PTEN PTGDR PTGES3 PTH PTPN1 PTPN11 PTPN22 PTPRC PYGM RAB27A RAC1 RAF1 RANBP2 RARB RASGRP1 RB1 RELB RELN REN RET RETN RHO RHOA RIGI RLBP1 RMND1 RNASEH2A RNASEH2C RNF125 RNF2 RNPC3 RORA RP2 RPE65 RPGR RPGRIP1 RPGRIP1L RPL11 RPS19 RSPH1 RSPH9 RTEL1 RUNX2 RXRA RXRB RYR1 RYR2 SAMD9 SAMHD1 SBDS SCGB1A1 SCN1A SCN4A SCN9A SCNN1A SCNN1G SDCCAG8 SDHA SELE SEMA3A SEMA3D SEMA3F SEMA4D SEPSECS SERPINA1 SERPINC1 SERPINE1 SERPING1 SERPINH1 SETD2 SFTPA1 SFTPB SH3BP2 SHANK3 SHH SIK1 SIK3 SIRT6 SKIC2 SKIC3 SLC12A2 SLC17A5 SLC19A1 SLC1A2 SLC22A12 SLC22A5 SLC25A1 SLC25A13 SLC26A2 SLC26A3 SLC26A4 SLC29A3 SLC2A1 SLC2A10 SLC30A10 SLC35C1 SLC37A4 SLC39A14 SLC39A4 SLC39A7 SLC39A8 SLC6A14 SLC6A19 SLC7A7 SLCO2A1 SMAD2 SMAD3 SMAD4 SMAD6 SMARCA2 SMARCA4 SMARCD1 SMARCD2 SMC1A SMO SMPD1 SNCA SOCS1 SOD1 SOST SOX10 SOX6 SOX9 SPEN SPI1 SPRY2 SPTAN1 SRD5A2 SREBF1 SRP54 STAT1 STAT2 STAT3 STAT5B STAT6 STIM1 STK11 STN1 STS STUB1 STX1A STXBP1 SULT2B1 SYVN1 TAB2 TAC3 TACR3 TAF1 TAP1 TAP2 TARS1 TASP1 TBK1 TBX1 TBX4 TCF3 TCF4 TCIRG1 TERT TET2 TF TFAP2A TFF2 TFF3 TG TGFB1 TGFB2 TGFB3 TGFBR1 TGFBR2 TGIF1 TGM1 THBS1 THPO TIA1 TIE1 TIMP3 TIMP4 TINF2 TJP2 TKT TLR4 TLR7 TLR8 TMCO1 TMEM67 TNC TNF TNFAIP3 TNFRSF11A TNFRSF11B TNFRSF6B TNFSF11 TNFSF15 TNFSF8 TNIP2 TNNI3 TNNT2 TNPO3 TOM1 TOR1A TP53 TP63 TPI1 TPM1 TPO TPP2 TRAF3 TRAPPC11 TREM2 TREX1 TRH TRIB2 TRIM8 TRMU TRPA1 TRPC6 TRPV4 TSC1 TSC2 TSHB TSHR TTC12 TTC7A TTN TWIST1 TYMP TYMS TYR UBA1 UCHL1 UCN2 UCP2 UMOD UNC13D UNC80 UROS USB1 USP53 VCP VDR VEGFA VHL VPS33A WDR19 WNT4 WNT5A WT1 XPA XPC YARS1 YY1 ZEB1 ZEB2 ZFYVE26 ZMPSTE24 ZMYND10 ZNF148 ZNFX1

Column: Table_1.xlsx-Table_S6-Table_S6_Human-Specific_Primer_Sequences_for_Genes
Caption: Click here for additional data file
Genes (6): ACTB BLNK HLA-DMA HLA-DQB1 HLA-DRA JPH2

Column: Table_1.xlsx-Table_S7-Table_S7_The_primary_antibodies_used_in_this_study
Caption: Click here for additional data file
Genes (6): BLNK GAPDH HLA-DMA HLA-DQB1 HLA-DRA JPH2

Column: Table_1.xlsx-Table_S8-Table_S8_DEGs_obtained_from_GSE140947_dataset_by_Limma_package
Caption: Click here for additional data file
Genes (659): ABCC3 ABCG2 ACE ACOT1 ACTA1 ADA2 ADAMTS17 ADAMTS4 ADAMTS5 ADAMTS8 ADAMTSL1 ADGRB3 ADGRG5 ADGRL3 ADH4 ADPRHL1 ADRA1A ADRA1D ADRA2C AFF2 AIF1 AK5 ALDH1L1 ALOX15B ALPL AMIGO2 ANGPT1 ANGPTL7 ANK3 ANKRD6 ANOS1 ANTXR1 APLN APLNR APOBEC3G ARC AREG ARRDC2 ARSL ASF1B ASPN ASTN2 ATRNL1 AVPR2 B3GNT7 BACH2 BAIAP3 BCL3 BCLAF1P2 BDNF BHLHE41 BLNK BMAL1 BMP1 BMP4 BMX BRINP1 BST1 BTD BTN3A1 BTNL9 C12orf75 C16orf89 C1QTNF3 C1QTNF7 C4BPB C5orf46 CABP1 CALHM6 CAMKK1 CAP2 CAPN6 CASP1 CASQ1 CATSPERB CAVIN2 CCDC141 CCDC190 CCDC200 CCDC34 CCDC42 CCDC89 CCL13 CCL3 CCL3L1 CCL3L3 CCL4 CCL4L2 CCL5 CCL8 CCND1 CD14 CD163 CD1C CD1E CD28 CD33 CD38 CD4 CD48 CD52 CD55 CD69 CD74 CD83 CDCA7L CDH13 CDH17 CDH19 CDH24 CDK15 CDKL2 CEBPD CEMIP CENPF CERCAM CFAP61 CH25H CHCHD6 CHIT1 CHN2 CIART CILP2 CKMT2 CLDN1 CLDN23 CLEC10A CLEC3A CMTM5 CNR1 CNTFR CNTN1 CNTN3 COL10A1 COL21A1 COL5A3 COL7A1 COL8A1 COLEC10 COMTD1 CORO6 CPEB1 CPM CPNE4 CPS1 CPXM2 CRABP2 CRACD CREBZF CRELD1 CRHBP CRIM1 CRIP1 CRISPLD1 CRISPLD2 CRLF1 CSF1R CSMD2 CSRNP3 CST6 CTHRC1 CTNNA3 CTRB2 CTSD CTSZ CX3CR1 CXCL1 CXCL10 CXCL12 CXCL8 CXCL9 CXCR4 CYBB CYP17A1 CYP1A1 CYP4B1 CYS1 CYSLTR1 CYTL1 DAPK2 DAPL1 DBP DCAF12L1 DDIT4 DEMA1 DENND6B DERL3 DES DLGAP1 DMAC1 DNER DRC3 DRD1 DSPP DUSP4 DUSP6 DUXA DYNLL1 ECM2 ECRG4 EDA2R EDN2 EFCAB11 EGR2 ELL2 EMB ENO4 ENPEP EPHB1 EPHX3 EPSTI1 ERRFI1 ESR1 ETV1 ETV7 F3 FABP3 FAIM2 FAM133A FAM149A FAM161B FAM47E FANCG FASLG FBP2 FCER1A FCGBP FCGR1A FCN1 FCN3 FDXR FGF1 FGGY FKBP5 FLRT2 FOLR2 FOS FOSB FOSL1 FOXS1 FPR3 FRMD7 FRZB FST GABRB1 GAD1 GADL1 GAL3ST4 GALM GALNT15 GALNT18 GALNT3 GALNT5 GALNT6 GALNT8 GALNTL6 GAP43 GBP4 GCKR GCNT1 GDF15 GEM GGT5 GLRB GLUL GNLY GOLGA8O GP1BB GPC3 GPM6A GPM6B GPR26 GPR68 GRIA1 GRIA2 GSG1L GSTM2 GSTM5 GSTO2 GZMA GZMH H1-3 HAAO HACD4 HAPLN1 HBA1 HBA2 HBB HDAC9 HFE HIF3A HIP1R HLA-DMA HLA-DMB HLA-DOA HLA-DPA1 HLA-DPB1 HLA-DQA1 HLA-DQA2 HLA-DQB1 HLA-DRA HLA-DRB1 HLA-DRB3 HLA-DRB4 HMCN1 HOMER3 HP HPCAL1 HPGDS HPR HPSE2 HS3ST2 HS6ST3 HTR7 IFI44L IFIT1 IFIT2 IFIT3 IGFBPL1 IGSF10 IGSF6 IL1B IL1R2 IL2RB IL2RG IL32 IL33R IL4I1 IL6R INHBA INSC INSYN1 ISG15 ISLR ISLR2 ISM1 ITGA4 ITGA5 ITGAL ITGB2 ITGBL1 ITM2A JAKMIP2 JAML KCNB1 KCNB2 KCNE1 KCNJ3 KCNJ5 KIF6 KLHL32 KRT16 KRT17 KRT7 KRT86 LAMC2 LAMP5 LASP1NB LAT2 LBP LCK LCN6 LEFTY2 LGALS2 LGALS3BP LGI1 LGR5 LPAR4 LPAR5 LRRC17 LRRC37A LSMEM2 LSP1 LTC4S LY75 MACROD2 MAFF MAP10 MAP3K7CL MARVELD2 MASP1 MATN2 MCEMP1 MCF2L2 MDGA1 MFAP4 MGARP MGAT4C MICALL2 MISFA MLIP MLXIPL MMP13 MMP2 MMP3 MNS1 MPPED2 MPZL2 MT1X MT2A MTTP MUC1 MX1 MX2 MXRA5 MYCBPAP MYH10 MYL5 MYO5B MYOT MYZAP NANOS1 NCALD NCF1 NCOR2 NDNF NEIL3 NEK11 NELL2 NFIL3 NGFR NHERF1 NHS NINJ2 NKG7 NLGN3 NLGN4Y NLRP3 NMUR1 NOD2 NPAS2 NR0B1 NREP NUDT17 NUDT3 NUP210 NUTM2A NXNL2 OAS1 OAS2 OAS3 OASL OGN OLAH OLFM4 OLFML1 OR2A42 OSGIN1 OXTR P2RY13 PAMR1 PAPPA PCBP3 PCDHB8 PCLO PDE10A PDPN PEDS1-UBE2V1 PEG10 PER2 PER3 PGAM2 PGAP2 PHYHIP PI15 PI16 PIK3IP1 PIK3R3 PIK3R6 PIM1 PKHD1L1 PLAAT4 PLD4 PLEK PLEKHS1 PLIN4 PLIN5 PLXDC1 PLXNA4 PMAIP1 PNMA8C POC1B-GALNT4 PODNL1 PODXL2 POTEE POU6F2 PPP1R1C PRKAG3 PRND PRSS35 PTCHD1 PTCHD4 PTGS2 PYCR1 RAB11FIP4 RAB33A RAB38 RAD51B RARRES1 RASL10B RASL11B RFTN1 RFX2 RHOB RHPN2 RIMS1 RIN1 RNASE2 RNF141 ROBO2 RPGR RPUSD1 RSAD2 RSPO3 RTL3 RTL9 RTN4R RTP4 RUNX1 S100A10 S100A8 S100A9 SAA1 SAA2 SAMD9L SBNO2 SCG2 SCG5 SCGB3A2 SCGN SCIN SCN2A SCN4B SCN9A SDHAF1 SERPINA3 SERPINA5 SERPINF2 SERPINI1 SFRP4 SHC4 SIGLEC15 SLAMF8 SLC10A4 SLC11A1 SLC14A1 SLC19A2 SLC1A7 SLC24A4 SLC26A4 SLC35E2B SLC4A3 SLC5A2 SLC7A2 SLC7A5 SLC8A1 SLCO2A1 SLCO4A1 SLITRK1 SLITRK5 SMIM10L2A SNAP25 SNCAIP SOCS2 SPATA18 SPHKAP SPOCD1 SPON2 SRGAP3 SRL SSC5D SSPN STAC STAC2 STAMBPL1 STK17B SUGCT SULT1B1 SULT1C4 SYK SYN2 SYT12 SYT17 TACR1 TACSTD2 TAFA2 TAGAP TAS2R4 TASL TCEA3 TEF TENM4 TGFB2 THNSL1 THRB THSD7B THY1 TIMP4 TLR7 TM4SF18 TMEFF2 TMEM100 TMEM130 TMEM165 TMEM176B TMEM37 TMEM59L TMEM61 TMIGD3 TNC TNFAIP6 TNFRSF10C TNFRSF11B TNFRSF6B TNFRSF8 TNFSF13B TOX2 TP53I11 TPGS1 TPH1 TPPP3 TPST2 TRAM1L1 TRAPPC6A TREM2 TREML1 TRIM36 TRMT9B TSPAN8 TSSK3 TSTD1 TTC39C TUNAR TXLNB TYROBP UBE2D1 UCHL1 UCP2 UNC5B USP2 USP51 VCAM1 VCAN VIM VWA5A WDR31 WHRN WIPF3 WSCD2 WWOX XG ZCCHC12 ZNF285 ZNF469 ZNF610 ZNF667 ZNF697 ZNF821 ZWINT

Column: Table_1.xlsx-Table_S9-Table_S9_DEGs_obtained_from_GSE7084_dataset_by_Limma_package
Caption: Click here for additional data file
Genes (1209): A2M A4GALT ABCA1 ABCA8 ABCG1 ABI3 ABI3BP ABRACL ACADL ACAP1 ACP2 ACP5 ACTA2 ACTC1 ACTG2 ACTN1 ACTN4 ADA2 ADAM8 ADAMDEC1 ADAMTS1 ADAMTS5 ADAP1 ADAP2 ADGRE2 ADGRL2 ADGRL3 ADH1A ADH1B ADH1C ADH5 ADHFE1 ADI1 ADIRF ADM ADPGK ADRA2B ADRA2C ADSS1 AEBP1 AEBP2 AGT AGTR1 AIF1 AIF1L AIM2 AK3 AKNA AKR1C1 AKR1C2 AKR1C3 AKR1C4 AKTIP ALDH1B1 ALDH1L1 ALDH3B1 ALDH6A1 ALOX5 ALOX5AP AMPD3 ANGPTL1 ANGPTL7 ANKRD37 ANO1 ANPEP ANTXR1 AOAH AOC3 AOPEP AOX1 AP1B1 APBB1IP APCDD1 APH1B APOB APOC1 APOC2 APOD APOE AQP1 AQP9 AR AREG ARHGAP1 ARHGAP15 ARHGAP4 ARHGAP45 ARHGAP9 ARHGDIB ARHGEF10 ARHGEF17 ARHGEF9 ARMCX1 ARMCX2 ARPC1B ARPC3 ARRDC4 ASAP2 ASB2 ASGR1 ASPN ASS1 ATF5 ATN1 ATOH8 ATP1A2 ATP2A3 ATP2B1 ATP6V0B ATP6V0D1 ATP6V1B2 ATP6V1F AUTS2 B3GNT5 BACE2 BAG2 BAMBI BANK1 BCL11A BCL2A1 BEX3 BHMT2 BIN2 BIRC3 BLK BMP2K BMPR1A BTK C12orf57 C14orf132 C1QA C1QC C1QTNF1 C1QTNF7 C1R C1S C2 C3AR1 C5AR1 C6orf62 C7 CA2 CADM1 CALD1 CAMK2G CAMP CAND2 CAPG CARD11 CARD16 CARD9 CARTPT CASQ2 CAV2 CAVIN1 CAVIN3 CCDC3 CCDC6 CCL13 CCL18 CCL2 CCL20 CCL21 CCL22 CCL3 CCL3L1 CCL4 CCL5 CCL7 CCL8 CCN5 CCNB1IP1 CCNI CCR1 CCR5 CCR7 CD14 CD151 CD19 CD1D CD2 CD209 CD22 CD24 CD247 CD27 CD300A CD300C CD300LB CD33 CD34 CD37 CD38 CD3D CD3E CD4 CD48 CD52 CD53 CD68 CD69 CD72 CD74 CD79A CD83 CD84 CD86 CD8A CDA CDC20 CDC42EP5 CDH13 CDH2 CDK12 CDO1 CEBPA CEBPD CEMIP CETP CFAP97 CFB CFDP1 CFH CFL2 CFP CHFR CHI3L1 CHST13 CHST3 CIB1 CKMT2 CLCN7 CLDN12 CLEC4A CLEC4M CLEC5A CLIC4 CLIP3 CLN6 CLU CMTM6 CMTM7 CNDP2 CNN1 CNN3 COBLL1 COL16A1 COL18A1 COL21A1 COL4A1 COL4A2 COL4A5 COL6A1 COL6A2 COL8A1 COMMD9 COQ2 CORO1A COTL1 COX7A1 COXFA4L3 CP CPE CPVL CRIM1 CRIP2 CRLF1 CRLF3 CRTAP CRYAB CSF1R CSF2RA CSF3R CSK CSPG4 CSRNP1 CSRP1 CSRP2 CSTA CSTB CTPS1 CTSB CTSD CTSG CTSH CTSL CTSS CX3CL1 CXCL1 CXCL13 CXCL16 CXCL2 CXCL3 CXCL5 CXCL8 CXCR2 CXCR4 CYB5R4 CYBA CYBB CYBRD1 CYP4B1 CYP4X1 CYRIB CYTH1 CYTH3 CYTH4 CYTIP DAAM2 DAG1 DAPK1 DAPP1 DBNL DDAH1 DDIT4 DDR2 DEF6 DENND1C DEPP1 DGAT2 DHRS9 DIAPH2 DIP2C DIXDC1 DKK3 DLG5 DMKN DMPK DNAJB4 DOCK2 DOCK8 DPEP2 DPYSL3 DSTN DTX3 DUSP2 DUSP5 DUSP6 DYNC1I1 DYNLT3 EBF1 ECM2 ECRG4 EDEM1 EDIL3 EDNRA EFEMP1 EFEMP2 EFHD1 EFHD2 EGR2 EHD1 EHD2 EID1 EIF4A2 ELAPOR1 ELOVL4 EMILIN1 EMILIN2 EML1 EMP2 EMP3 ENPP1 ENPP4 EPDR1 EPS8 EPSTI1 ERRFI1 ESAM EVA1C EVI2B EVL EXOC6B EXT1 EZR FABP5 FAM107B FAM110A FAM177A1 FAM180A FAM53B FAM8A1 FAXDC2 FBLIM1 FBLN1 FBLN2 FBLN5 FBN1 FBP1 FBXO32 FCER1A FCER1G FCER2 FCGBP FCGR2A FCGR2B FCGR3A FCGR3B FCGRT FCHO1 FCMR FCN1 FCN3 FCRLA FDCSP FERMT2 FERMT3 FEZ1 FGD3 FGF13 FGFRL1 FGR FHL1 FHL5 FILIP1 FKBP5 FLNA FLNC FLVCR2 FMO2 FMOD FOS FOSB FOXC1 FOXD1 FOXS1 FPR1 FPR3 FRAT2 FRK FRZB FSTL1 FUCA1 FXYD1 FYB1 FYCO1 FZD1 G0S2 GADD45A GADD45B GADD45G GAL3ST4 GALNT6 GARNL3 GAS1 GAS6 GATA6 GATM GBP5 GDF10 GDF15 GFRA2 GGA2 GHR GJA1 GJA4 GK GLA GLDN GLRB GLS GM2A GMDS GMFG GMIP GNA11 GNA15 GP1BB GPC4 GPR160 GPR183 GPR65 GPRC5A GPRC5C GPSM3 GPX3 GRAMD2B GRB2 GRIA2 GRK5 GRN GSN GSTA4 GUCY1A1 GUCY1B1 GULP1 GZMB GZMK HACD1 HAVCR2 HCAR3 HCK HCLS1 HCST HDGFL3 HEPH HES1 HEY2 HEYL HIGD1A HILPDA HK3 HLA-B HLA-DMA HLA-DMB HLA-DOB HLA-DPA1 HLA-DPB1 HLA-DQA1 HLA-DQB1 HLA-DRA HLA-DRB3 HLA-DRB4 HLA-E HMCN1 HMOX1 HOXA4 HOXA5 HOXB2 HOXC6 HP HRH1 HS3ST1 HSD3B7 HSH2D HSPA2 HSPA6 HSPB1 HSPB2 HSPB7 HSPB8 HSPG2 HTRA1 HTRA3 ICAM3 ID3 ID4 IDH2 IDO1 IER2 IER3 IFI30 IFITM3 IGF1 IGF2 IGFBP2 IGFBP3 IGFBP5 IGFBP6 IGFBP7 IGSF6 IKZF1 IL10RA IL13RA2 IL18 IL1B IL1R2 IL1RN IL2RB IL2RG IL4I1 IL4R IL6 IL7R ILK INHBA INMT INPP5A INPP5D IPO5 IQGAP2 IRAG1 IRAG2 IRAK1 IRF1 IRF4 IRF7 IRF8 ISG15 ISG20 ITGA1 ITGA11 ITGA8 ITGAL ITGAM ITGAX ITGB1 ITGB2 ITGB5 ITGB7 ITGBL1 ITK ITPR1 JAG1 JAM3 JAML JCHAIN JPH2 JPT1 KANK1 KANK2 KCNA5 KCNAB1 KCNJ8 KCNK15 KCNMA1 KCNMB1 KCNN4 KCTD10 KCTD9 KHDRBS3 KLF15 KLF4 KLF9 KLHDC2 KLHL6 KLRB1 KYNU LACTB LAGE3 LAMA2 LAMA5 LAMB1 LAMC1 LANCL1 LAPTM5 LAT LAT2 LBH LCK LCP1 LCP2 LDB3 LDOC1 LEFTY2 LEP LGALS2 LGI4 LGMN LGR4 LGR6 LHFPL2 LHFPL6 LILRA2 LILRB2 LILRB3 LIMK1 LIMS2 LIMS3 LIPA LMCD1 LMOD1 LOX LOXL4 LPP LPXN LRIG1 LRP5 LRRC17 LRRC8D LRRN4 LSP1 LTA LTB LTBP1 LTBP2 LTBP3 LTBP4 LTF LY86 LY9 LYL1 LYN LYZ M6PR MAF MAFB MAGI1 MAMDC2 MAN2B1 MAOA MAOB MAP1B MAP3K1 MAP3K14 MAP3K20 MAP3K8 MAP4K1 MAP4K2 MAPK13 MAPKAPK3 MARCKS MARCO MAT2A MCM2 MCM5 ME2 MECOM MEIS1 MEOX2 MFAP4 MFAP5 MFGE8 MFNG MGAT4A MGP MICA MIDN MKX MMD MMP1 MMP12 MMP19 MMP25 MMP7 MMP9 MMRN2 MN1 MNDA MOB3A MORF4L2 MPDZ MPEG1 MPP1 MPPED2 MPZL2 MRAP2 MS4A1 MS4A6A MS4A7 MT-ND6 MT1H MT1X MTA3 MTHFD2 MTUS1 MUSTN1 MX2 MXI1 MYD88 MYH10 MYH11 MYL9 MYLK MYO18B MYO1B MYO1F MYO1G MYOC MYOM1 NAGK NAP1L3 NAP1L5 NAV1 NAV2 NCALD NCF1 NCF2 NCF4 NCKAP1 NCKAP1L NDN NDRG3 NEDD9 NET1 NEXN NFATC1 NFE2L3 NFIA NFIB NFKBIE NFKBIZ NHS NIBAN1 NINJ1 NLGN1 NLRC4 NLRP3 NNMT NOSTRIN NOTCH3 NPL NPR1 NPTX2 NQO1 NR1D1 NR1H3 NR2F2 NRROS NT5DC3 NTF3 NTRK3 NUDT14 NUDT4 NUP210 NXPH3 OGN OLFML1 OLR1 OMD ORAI2 OSCAR OSM OSTF1 P2RX4 P2RY8 P3H3 PADI4 PAM PARVA PARVG PAWR PCDH18 PCDH7 PCDHB4 PCGF2 PCOLCE2 PCSK5 PDE1A PDE6B PDE6G PDE8B PDGFA PDGFC PDGFD PDGFRA PDGFRB PDGFRL PDK4 PDLIM3 PDLIM7 PDXK PDZRN3 PERP PF4 PFKFB4 PFN2 PGD PGRMC1 PHGDH PIK3AP1 PIK3CD PIK3CG PILRA PIM2 PITPNM1 PJA2 PKD2 PLA2G15 PLA2G2A PLA2G7 PLAAT3 PLAC8 PLAU PLAUR PLCB2 PLCD1 PLCE1 PLCG2 PLCL1 PLD3 PLEK PLEKHO2 PLN PLPP1 PLS3 PLSCR4 PLVAP PMEPA1 PNKD PNMA2 PODN POU2AF1 PPBP PPIC PPIF PPL PPP1CA PPP1CB PPP1R14A PPP1R16B PPP1R3C PPP4C PRDM1 PRELP PRG4 PRICKLE2 PRKCB PRKCD PRKD1 PROS1 PRRX2 PRUNE2 PSAP PSMB10 PSMB9 PSME2 PSTPIP1 PTAFR PTGER2 PTGIS PTGS2 PTH1R PTK2 PTPN6 PTPRC PTPRCAP PTPRG PTPRK PXDC1 PXDN PXMP2 QPCT RAB23 RAB37 RABGAP1 RAC2 RAI2 RAMP1 RAPGEF1 RAPGEF5 RARRES1 RASGEF1B RASL12 RASSF2 RASSF4 RASSF7 RBMS3 RBP4 RBPMS RCAN2 RCC2 RCN2 REC8 RECK REL RENBP RERG RFTN2 RGCC RGL4 RGMA RGS10 RGS17 RGS18 RGS19 RGS5 RHBDF1 RHOG RHOH RIPOR2 RNASE1 RNASE4 RNASE6 RNASET2 RNF149 RNF24 RNPEPL1 ROCK1 ROCK2 ROR1 RPRD1A RPS6KA1 RRAD RRAS RTN1 RUBCNL RUNX3 RYR2 S1PR4 SAMSN1 SAP18 SAT1 SAV1 SBDS SBSPON SCARA3 SCARB1 SCD SCHIP1 SCO2 SCRG1 SDC1 SDC3 SDS SDSL SELENBP1 SELENOM SELL SELPLG SEMA4D SERPINA1 SERPINA3 SERPING1 SERTAD1 SESTD1 SETBP1 SETMAR SFRP1 SGCA SGCB SGCE SGK1 SGPL1 SH2B3 SH2D1A SH2D2A SH3BGR SH3BGRL2 SH3BGRL3 SH3BP1 SH3KBP1 SH3TC1 SHC4 SHROOM3 SHTN1 SIGLEC10 SIRPA SIX5 SKAP1 SLA SLAMF7 SLAMF8 SLC11A1 SLC12A4 SLC12A9 SLC15A3 SLC17A9 SLC24A3 SLC25A19 SLC25A4 SLC2A10 SLC2A12 SLC2A5 SLC31A2 SLC37A2 SLC6A3 SLC7A5 SLC7A7 SLC8B1 SLCO2A1 SLCO2B1 SLPI SMARCA1 SMARCD3 SMOC2 SMPDL3A SMTN SNAPC3 SNCG SNTA1 SNX10 SNX7 SNX8 SOD2 SOD3 SORBS1 SORBS2 SORL1 SOST SPAG4 SPAG5 SPARCL1 SPART SPEG SPI1 SPIB SPINT2 SPN SPOCK1 SPOCK2 SPP1 SPRY1 SRPX SSPN ST13 ST14 ST6GALNAC6 STAG3 STAP1 STC1 STEAP2 STK10 STK17B STK3 STK38L STK4 STX11 STXBP2 SUCLA2 SUGCT SULT1A1 SVIL SYK SYNC SYNM SYNPO2 SYT11 SYTL1 SYTL3 TACC2 TACC3 TAF9B TAGLN TAP1 TAPBP TBC1D22A TBX2 TBXA2R TBXAS1 TC2N TCEAL1 TCEAL2 TCF7 TCF7L1 TCIM TCIRG1 TCL1A TDO2 TEAD2 TEAD3 TEF TES TFRC TGFB1I1 TGFBR3 THBD THBS2 THEMIS2 TIMP4 TINAGL1 TJP1 TJP2 TLE2 TLN2 TLR2 TMC6 TMEM176B TMEM237 TMEM245 TMEM47 TMOD1 TNFAIP2 TNFAIP3 TNFRSF11B TNFRSF14 TNFRSF17 TNFRSF18 TNFRSF1B TNFRSF21 TNFRSF4 TNFSF13B TNXB TOM1 TP53INP1 TPBG TPM2 TPM3 TRABD TRAF3IP3 TREM1 TREM2 TRIB1 TRIM2 TRO TRPC1 TSC22D1 TSPAN2 TSPAN9 TUBG2 TWF2 TWIST1 TWIST2 TWSG1 TXNDC12 TYK2 TYROBP UBD UBE2J1 UCP2 UGDH VAMP8 VASH1 VAV1 VAV3 VCL VEGFD VENTX VLDLR VNN2 VPREB3 VWF WAS WASF3 WASL WDR19 WFDC1 WFS1 XBP1 XPO6 YAP1 YBX3 ZBTB16 ZFHX3 ZFYVE21 ZFYVE9 ZMYND15 ZNF25 ZNF267
